Paper: PMC6896072
Source: Rummagene, which extracts columns of genes from supplementary tables. Genes are given as human symbols even where the study used another organism, and not in the table's order.

Column: cancers-11-01687.nxml--Gene_Symbol
Caption: upregulated (4.2- and 3.9-fold, respectively, filter criteria p < 0.05 and FDR < 0.3, **Table 1**)  Genes differentially expressed between fibroblasts derived from cHL and lymphadenitisTIMP3MYOCDRGS4IER3ENO2SERPINE1PMS2L2GPX7CT47A10TSHZ2KIAA1598BMP2KCD14OSBPL8PDE4DIPCCNL1SMG1MOCOSRNA5SP187DSELSCARNA9ALPK2TFAP2ARNA5SP129PRKG2VITMT-TAGPNMBHTR2BDSC3
Genes (25): ALPK2 BMP2K CCNL1 CD14 CT47A10 DSC3 DSEL ENO2 GPNMB GPX7 HTR2B IER3 MOCOS MYOCD OSBPL8 PDE4DIP PRKG2 RGS4 SERPINE1 SHTN1 SMG1 TFAP2A TIMP3 TSHZ2 VIT
